Gene lists read by software from the paper's tables and supplementary files (Rummagene). Names were converted to human gene symbols, whatever the organism studied; row order is not kept.

Genes (244): ADAM23 ADAMTS19 ADCY4 ADRA1D ALDH1A3 AMT ANKRD18B ANKS4B ARK2C ARMCX1 AS3MT ATP6V0E2 BEX1 BEX2 BEX4 BHMT BST2 C14orf132 C17orf107 C19orf81 C1QTNF3 C8orf88 CASP10 CCDC169 CCDC181 CCDC89 CD40 CDO1 CEP15 CFAP90 CFAP91 CHST2 CKMT2 CLDN4 CLEC14A CLEC2L CLRN3 CPXM1 CRYGD CSAG1 CT83 CXCL5 CYP7B1 CYTIP DLGAP3 DLX6 DMRTA1 DNAH14 DPY19L2 DTX3 EDARADD EFEMP1 EFS ELOVL2 ELOVL5 EOMES EPB41L3 EVC FABP2 FADS1 FAM43B FBXO17 FGD1 FGFR1 FOXD3 FOXI2 FOXI3 FOXL1 FOXL2 FUT1 FUZ GAL GALNT13 GALR3 GDF6 GHR GLDC GNAI1 GNB4 GPBAR1 GPR143 GPR25 GPX7 GSC GSTM2 GSTM3 GYPC HAAO HDX HMX2 HMX3 HNF4A HOXA7 HOXA9 HOXB6 HOXD11 HS6ST2 HTR1B HTR2B IDH2 IGFBP2 IGLON5 IL2RG INA IRF4 IRX2 ITGA4 KCNA3 KCNJ8 KCNK12 KLHL34 KLRG2 L3MBTL4 LDOC1 LRFN5 LRIF1 LY6E MACROH2A2 MAGEB6 MAGEH1 MFAP4 MLF1 MPC2 MPV17L MSC MT3 NKAPL NKX2-8 NME5 NUDT11 OGDHL OLFM4 OR2I1 PABPC4L PCDH19 PHYHIPL PLEKHO1 PLOD2 POPDC1 POPDC3 PPM1E PPP1R14A PPP1R14D PPP1R9A PRLHR PYGO1 RAB39A RAB39B REC8 RGS22 RIMS4 RNF217 RPS6KA6 RRAGD SERP2 SIX2 SLC22A31 SLC6A11 SMO SNCA SOWAHC SOX21 SPMIP5 SRMS SRSF12 SRSF8 ST8SIA6 STAC SULT4A1 SYCP2 TBX18 TCF15 TFAP2C TIGD7 TLDC2 TMEFF2 TMEM121 TRAM1L1 TRIM58 TRIM9 TUSC1 UCHL1 USP44 VCX3A VSIG2 VWDE WDR17 WNK3 ZBED8L ZDBF2 ZFP42 ZFP82 ZKSCAN7 ZNF134 ZNF208 ZNF254 ZNF256 ZNF257 ZNF287 ZNF300 ZNF329 ZNF331 ZNF334 ZNF345 ZNF347 ZNF350 ZNF354C ZNF418 ZNF429 ZNF43 ZNF471 ZNF492 ZNF502 ZNF518B ZNF528 ZNF568 ZNF569 ZNF578 ZNF582 ZNF583 ZNF614 ZNF625 ZNF665 ZNF675 ZNF677 ZNF682 ZNF69 ZNF701 ZNF708 ZNF721 ZNF728 ZNF730 ZNF790 ZNF793 ZNF804A ZNF813 ZNF83 ZNF844 ZNF85 ZNF879 ZNF880 ZSCAN12 ZSCAN18 ZSCAN23
Column: 6628391.f1.docx-1-Table_S2_Methylation-driven_genes_MDGs_in_EAC
Caption: Supplementary Figure 1: prognostic risk model based on mRNA expression levels. (A) The expression levels of genes in the risk model in the low-risk group and the high-risk group. (B) EAC patients were divided into two groups according to the risk model score, and Kaplan-Meier survival curves were compared by log-rank test. P < 0.001. (C) ROC curve of the 3-year overall survival rate of the risk model. Table S1: clinical information of EAC patients in TCGA database. Table S2: methylation-driven genes (MDGs) in EAC. 250 hypermethylated genes and 23 hypomethylated genes are shown in Table S2. The table shows the average expression of each MDG in normal and tumor tissues and the statistical relationship between the two groups. Table S3: the barcodes of each TCGA file. S4: the R codes of the main step  Click here for additional data file

Paper: PMC8213479
